Gene lists read by software from the paper's tables and supplementary files (Rummagene). Names were converted to human gene symbols, whatever the organism studied; row order is not kept.

Genes (14): AVP CISH ESM1 HLA-DPA1 HLA-E ICAM2 JAML MFSD6L NSMCE1 PRDM8 RUNX1 SAMD11 SOCS3 TRIM15
Column: fcell-11-1185311.pdf-0-Gene

Genes (27): CDC42BPB CISH CSNK1D CUEDC1 HOXB3 HOXB4 ICAM2 INPP4B ITPK1 JAG1 JAML MAPKAPK3 MECOM MGAT3 MLANA NEBL NSMCE1 NTRK3 PIM1 RERE RNF216 RPL26 RPS6KA2 SOCS3 STON2 VNN1 ZMYM2
Column: Table1.XLSX-DMP-Unnamed_3
Caption: Click here for additional data file

Genes (94): ABLIM2 ADRB3 ALYREF ANKRD13B ARMC5 ARPP21 ARRB2 ATP1A3 AURKC AVP BCAR3 BCL2 BLCAP BTNL2 CAPNS1 CBLN1 CD300A COMMD5 CRISPLD1 CSNK1D CUL4B DBX2 DEUP1 DOCK6 DPP10 DUSP12 EGFLAM ESM1 EVA1C EZR FGR FMN1 FRMD4A FUT6 GALNT9 GAREM2 GJB6 GNAI1 GUCY1A1 HLA-DPA1 HLA-E HOXB3 HTR5A LDHC LDHD LGALS3BP LIPT2 LRP5 MFSD6L MUC12 NAPRT NBPF8 NEMP2 NUDC OR2L13 PAFAH1B1 PCYOX1L PGAM2 PHF21B PI4K2B PLAAT3 PMS1 PNPLA3 PPP1R1B PPP1R27 PRDM8 PRMT1 PTCH1 RELT RPH3AL RUNX1 RUNX3 SAMD11 SFPQ SLC44A4 SLC9A3 SPATC1L SPRYD4 TM4SF1 TOE1 TOP1MT TRAPPC11 TRIM15 TRIM31 TRIM58 UBE2E1 USP49 VANGL2 ZFP41 ZNF232 ZNF280D ZNF329 ZNF835 ZSCAN1
Column: Table1.XLSX-DMR-Unnamed_4
Caption: Click here for additional data file

Paper: PMC10242503
